Source: Rummagene, which extracts columns of genes from supplementary tables. Genes are given as human symbols even where the study used another organism, and not in the table's order.

Genes (8): CD274, CD276, CD40, IDO1, IL2RB, LAG3, TNFRSF18, TNFRSF4
Column: SWO-22-32005.nxml--Receptor
Caption: the antineoplastic cytotoxic effect of the immune system. Some of them are summarized in **Table 2**  Some of potential molecular targets in immunomodulatory therapyPD-L1IDO1LAG3B7-H3OX40CD122CD40GITRTIM-3KIR

Paper: PMC5885078
